Paper: PMC13802938
Source: Rummagene, which extracts columns of genes from supplementary tables. Genes are given as human symbols even where the study used another organism, and not in the table's order.

Column: v1.xml-Table_1-GENE
Genes (8): RET, GNA11, AP2S1, CASR, CDC73, CDKN1B, GCM2, MEN1
